Paper: PMC6582501
Source: Rummagene, which extracts columns of genes from supplementary tables. Genes are given as human symbols even where the study used another organism, and not in the table's order.

Column: 12885_2019_Article_5795.nxml--Genes
Caption: to better understand interactions between gene products identified in patient plasma and CTCs (Table **1**)  Top transcripts in patients with metastatic lung cancer based on hierarchical clusteringCCL5CLUGPX1AKT3ARHGDIBSPARCSRGNTNXBTHBS1BAI1CLDN1EGFFHL1PDK1PLEKHO1RBL1RBX1TGFB1GIMAP4ITGB3PECAM1LRG1PKN1
Genes (15): FHL1 PDK1 PECAM1 GPX1 ARHGDIB ADGRB1 PLEKHO1 AKT3 PKN1 RBX1 CLDN1 GIMAP4 TNXB RBL1 LRG1

Column: 12885_2019_5795_MOESM4_ESM.docx-0-Gene_Name
Caption: profile gene expression of 770 genes (Additional file 1: Figure S1 and Additional file **4**)  Table S1. List of 770 screened genes. (DOCX 54 kb)
Genes (768): PTK6 CST7 BMPR1B FLT1 AKAP12 DENND5A SF3A3 MYO5C CALD1 VAV3 PTX3 EMP3 IL33R PTGDS CDH11 NRXN3 ZC3H14 FBP1 SELE TFDP1 OGN TJP3 CFP TMPRSS4 CCL7 ZCCHC24 ENO2 MCAM EGFR HOXB3 MRPS5 NR4A3 RAF1 CCL5 PECAM1 TNFSF10 VEGFC THBS4 SV2B ERBB2 EMILIN3 ITGA3 DPT RAMP1 PLS1 IL6 DHX16 CHI3L1 RAC2 SPHK2 CEP170 ITM2A TNXB DICER1 NUCLEOLIN CCDC80 ELOB CLDN7 TMPRSS6 MRC1 ERCC3 VEGFD AKT2 AGRN ROCK1 SERPINE1 ENPEP CDS1 SNRPF COL1A2 LRG1 PLA2G10 PRKCG CD46 NOTCH1 DLG1 EIF2AK3 COL7A1 PRKCZ BAG2 MS4A4A NOL7 CAVIN1 TNMD MMP12 ENPP2 ISL1 CEACAM6 SMAD9 OLFML2B JAM2 CD82 UTS2 SRGN SPARC TAL1 ITGA1 OAS1 MEOX2 SLC44A4 EGFL7 MYH11 MMRN2 APOD ACVR1C SPOCK3 PRELP PDPN LOXL2 SORD SOX2 ADAMTS12 TP53 CLEC2B ROBO4 ARHGAP32 ROCK2 MAP2K2 ITGAM LY96 SAP130 COL4A1 FRAS1 TGFB1 FSTL1 TF CXCR3 MMP10 SMAD4 DESI1 CLDN3 RB1 CHP2 PFKFB4 ZFPM2 BTG1 PIK3CA SAMSN1 PKN1 CAV1 P3H1 NOX5 RPS27A CASP8 ARAP2 SLC37A1 HOXA5 PLXDC1 VASH1 FXYD6 IL10RA CYBB MMP1 ELK3 MAP2K4 MED1 CLDN4 CGN ALOX5 ANGPTL2 IFNG ADGRB3 NOS2 PIK3CD PPFIBP2 ITGB6 ITGB1 BICC1 EPHB3 HSP90B1 SH3YL1 RTN4 VSIG4 C3AR1 KDM1A KRT14 MMP24 ALB PKM SLC35A3 F11R ITGA11 SMAD2 MPDZ EMILIN1 AGR2 TIE1 PLEKHO1 CC2D1B IGFBP7 BRMS1 ALDOA SERINC5 GPI AKT1 SMAD5 PKNOX1 COL5A2 NF2 TNFRSF1A PNPLA6 ESRP1 FLI1 PDK1 GSN CD24 IGF1 RPS6KB2 HEG1 EPN3 C3 ECM1 VWA2 TNN ICAM1 MTOR KISS1 PLCG2 IBSP MED23 APOH MTBP ADAM28 SACS CCL8 SSTR2 STAB2 LAMA3 BGN FGF9 DSC2 PLA2G3 SRPX2 CAMP CTSG PLCG1 C1S FBN2 MMP17 CHP1 MYO1D ENO3 TGFB2 PPP2CB MTDH CSPG4 SDC4 AAMP ID4 RUNX1T1 HDAC5 GPATCH3 MTMR14 EGLN2 TWIST2 MUC1 DLC1 PGK1 MMP13 FBN1 RRAS SMAD3 CD36 RELN ZFYVE16 IL18 PTEN NME4 HAS1 TLR4 CAMK2B NODAL DPYSL3 PITX2 LAMA5 ITGB7 MMP9 CDC50B ELOC TNF POPDC3 EPHB1 PTK2B ZNF143 AHNAK LAMC2 TMEM100 EVI2A CTSK STAB1 CEACAM1 SMAD1 DAG1 CAMK2A ETV4 COL5A1 RAB25 FASLG NRP1 NME1 PDCD10 HKDC1 SMOC1 CXCL13 IL1A TIMP1 LAMC1 BCAS1 WIPF1 PIK3CG PROM1 PALM2AKAP2 BMP7 NAA15 TFPI2 HK3 GIMAP6 EPHB4 MTA1 SRF SPINT1 CREBBP PPL FGF2 EIF4EBP1 S1PR1 SOX17 DLL4 CDK14 SPDEF ACHE CHAD NRP2 VAV2 KDR NF1 PFKFB1 RBM47 SPP1 COL3A1 CXCL8 SLPI EGLN3 VEZF1 CHRNA7 ZEB2 FOXO4 COL1A1 FCF1 PEBP4 ITGA8 TOM1L1 CNN1 AEBP1 ERMP1 MYC CEP295 VPS13A JUN LLGL2 LUM ACVRL1 MYLK AGK JCAD NFATC2 SERPINA1 RORB HK2 KCNJ8 ASPN TNFRSF12A CADM1 COL6A2 INHBE CDH13 TACSTD2 PPP3R1 FLT4 BMP5 RNH1 ADAM9 GJA5 SMC3 SEMA3E TXNIP ILK CD163 SMURF1 AP1M2 HLA-DPB1 SERPINH1 AQP1 FGL2 PRSS22 FGFR3 APOE CTNND1 SOD1 TNFSF13 TRIM39 QKI SETD2 POSTN HRAS ZEB1 TBX4 GLYR1 VEGFB DCC HDHD3 PDGFA WNT5A EVPL CYB561 HOXA7 PIK3R2 SET PLXNC1 CRIPTO HPSE RAMP2 TSHR ABI3BP CCBE1 B3GNT3 FAP GATA4 GPX1 TEK ECM2 CMA1 COL18A1 TWIST1 ATP5IF1 ADGRA2 VWA1 CUL1 EIF4E2 CTSL ADM2 AREG ACVR1 VHL HAPLN1 TCF3 THY1 TCF20 BMPR2 KRT7 ERBIN USP39 STAT3 UBA52 JAM3 GDF6 PRF1 SPINK5 NFKB1 PROK2 DNAJC14 KLK3 NFAT5 MAPK1 CSF2RB AMH SCG2 ITGB3 CDKN2A TNS1 ZC3H12A RBL1 DCN KRAS CLDN1 VEGFA OVOL2 HIPK2 ITGA9 CLEC3B MAPKAPK3 ZFYVE9 CLU NDP TIMP2 EMCN JAG1 PRR15L TMC6 ECSCR MFAP4 PLAUR HSPB1 PTTG1 ISLR ADAMTS1 IGFBP4 PTK2 RAC1 FGF18 ITGB8 COMP HIF1A RBX1 KRT19 APC ADAMTS8 PLA2G2A TJP2 NUBP1 IRF6 FREM1 PTPRM NR3C1 PPP2R1A CDH1 SLC12A6 MISP COL4A6 MAP2K1 BMP4 GREM1 ANG CXADR MMP3 CXCL10 P3H2 CLIC4 HOXB13 ADAM15 NCAM1 CEACAM5 PPP1R16B FERMT2 EPCAM ITGB4 LEFTY1 SPARCL1 SCNN1A CXCL17 HMOX1 WWTR1 TMPRSS2 IL11 CRISPLD2 ID2 BAD FN1 ADRA2B PLXND1 IL1B HSD17B12 CD34 ITGA5 TLK2 FGFR1 GDF15 SERPINF1 MGP COL6A1 FREM2 NID2 EPHA2 KRT1 CYP1B1 HDAC3 EPHA1 CIB1 CCR2 ZKSCAN5 SNAI1 IL15 CDC42 PLA2G2D TGFBI GALNT7 MGAT5 SH2D3A SNAI3 ZNF346 GRHL2 MAP3K7 SHB ITGA2 IL1RN EREG FUT3 TNC CKMT1A COL6A3 FHL1 RBL2 LOX WARS1 HUNK CAMK2D MMP14 ANGPT1 LHFPL6 SH2B3 PIK3R1 ELF3 AMMECR1L TBX1 FAM174B LAD1 ANPEP SULF1 MET DDX50 CNOT4 RORA MAF ADAP1 SERPING1 NAP1L3 TPSD1 TNFSF12 TPM2 PRKCB PRPF38A HSPG2 NDRG1 CCL11 CRIP2 AKT3 IL13RA2 THBS1 ADGRB1 CXCL12 EGF SOX9 BMPR1A EPAS1 OCLN PCOLCE TIMP4 COL4A2 FMOD GIMAP4 RBPJ CDKN1A TCF4 THBS2 SYK SP1 DENR MYCL PLAU FBLN1 NRCAM RPS6KB1 ARHGDIB LIFR PMP22 SMURF2 SNAI2 ITGA7 BMPER LDHA ANGPTL4 LGALS1 PRSS8 S100A14 ITGA6 AGT ST14 SFRP2 LAMA1 ADAM8 PTPRC PYCARD SKP1 NPR1 CD2AP TGFBR2 CDH2 PXDN PDGFC FOXC2 MT3 CBLC ID1 LTBP4 SFRP1 CTNNB1 TBXA2R KRIT1 EIF2B4 CCL21 NDNF PDGFRB FGFR4 ENO1 S100A7 AGGF1 RUNX1 MS4A6A EDN1 CXCR2 CALCRL PTGIS DDR2 EP300 NR4A1 MAPK3 CX3CL1 SLC2A1 F3 SLIT2 FST VCAN COG7 CHRDL1 MMP2 TPSB2 ADD1 TYMP PTPRB SRC GZMK WNT5B VCAM1 BNC2 LAMB3 PTGS2 SIRT1 STAT1 TMUB2 ADAM17 FBLN5 ERBB3 VIT PIK3R6 CXCL11 VAMP8 ITGB2 INHBA RHOA ITGB1BP1 ADGRG1 CTSH CNOT10 CD44 NRXN1 ANGPT2 CXCR4 GDF5 NTRK1 PDCL3 LAMA4 CCR3 SRPK2 RGCC EDC3 SYNE1 NOS3 GTF2I HIPK1 TSPAN1 ACTG2 HGF FGFR2 PIK3R5 EPS8L1 CHD4 VIM DST
